Paper: PMC13564767
Gene lists read by software from the paper's tables and supplementary files (Rummagene). Names were converted to human gene symbols, whatever the organism studied; row order is not kept.

Column: v1.xml-Table_3-CDK
Genes (7): CDK14, CDK15, CDK16, CDK17, CDK18, CDK20, CDK5
